Paper: PMC12590779
Gene lists read by software from the paper's tables and supplementary files (Rummagene). Names were converted to human gene symbols, whatever the organism studied; row order is not kept.

Column: 40364_2025_853_MOESM6_ESM.xlsx-04_Her2coAmpGenes_without_EGFR-Table_S5_42_HER2_co-amplified_genes_were_identified_that_have_not_been_previously_reported_in_cancer
Genes (35): ANKFN1 ATP5MC1 C17orf67 CACNA1G CALCOCO2 CCDC182 CHCT1 DYNLL2 EME1 HSF5 IGF2BP1 KIF2B LRRC46 MRPS23 NME2 NOG OR4D1 OR4D2 OSBPL7 PHB1 PNPO PRAC2 PTRH2 RNFT1 SEPTIN4 SKA2 SMG8 SNF8 STXBP4 TAC4 TSPOAP1 TTLL6 TUBD1 WFIKKN2 YPEL2

Column: 40364_2025_853_MOESM6_ESM.xlsx-04_Her2coAmpGenes_without_EGFR-Unnamed_13
Genes (35): ANKFN1 ATP5MC1 C17orf67 CACNA1G CALCOCO2 CCDC182 CHCT1 DYNLL2 EME1 HSF5 IGF2BP1 KIF2B LRRC46 MRPS23 NME1-NME2 NOG OR4D1 OR4D2 OSBPL7 PHB1 PNPO PRAC2 PTRH2 RNFT1 SEPTIN4 SKA2 SMG8 SNF8 STXBP4 TAC4 TSPOAP1 TTLL6 TUBD1 WFIKKN2 YPEL2
